Source: Rummagene, which extracts columns of genes from supplementary tables. Genes are given as human symbols even where the study used another organism, and not in the table's order.

Genes (9): ADORA2A, ADORA3, AHR, CLDN8, FOXO3, MARCKS, MCL1, NLRP3, NOD2
Column: v1.xml-Table_1-Target_transcript_s

Genes (34): AGR2, ANG, ATG3, CDH1, CFTR, CLDN1, CLDN2, CLDN3, CLDN4, CLDN5, CLDN7, CLDN8, CLEC7A, CTNNA1, CTNNB1, CTNND1, DSC2, DSC3, DSG2, DSG3, DSG4, LYZ, MARVELD2, MARVELD3, MUC1, NOD2, OCLN, PLEKHA7, STAT3, STAT5A, STAT5B, TJP1, VEZT, ZG16
Column: v1.xml-Table_2-Target_transcripts

Paper: PMC5938753
